Paper: PMC4640827
Source: Rummagene, which extracts columns of genes from supplementary tables. Genes are given as human symbols even where the study used another organism, and not in the table's order.

Column: pone.0142631.s001.xlsx-SNV-GENE_NAME
Caption: **S1 Table**  (XLSX)  Click here for additional data file
Genes (258): TRMT112, MMP7, NOL11, SH2D6, CELSR1, KRT40, PRRC2C, AGBL1, SEMA6A, OR5P2, CENPF, RBM12B, SPATA31H1, HLA-B, HLA-DQB1, SMAD4, FTMT, STK16, EEA1, CUL4A, UBA6, MYO3B, SLC17A6, TRIB1, AMER2, TAS2R43, IRX2, SCARF2, TXNIP, ZNF469, HOXD4, ZNRF1, NUP88, BIRC6, OR2A14, PRAME, CFAP46, OSBPL11, RASD2, PNMA8B, TET3, VPS13A, ABCA2, SOD3, PDE4DIP, ZBED2, MUC16, XIRP2, KRAS, MYOCD, LEMD3, OPRL1, P4HB, DHX34, RPL7A, EFCAB7, APBA2, UNC5D, KYNU, CPT2, TUBA3C, OR2B11, ROCK1, SNED1, HECTD4, GBA2, ZNF729, PKHD1, HHIPL1, LHFPL7, ASPM, MATCAP2, KMT5B, STKLD1, ASTL, TBL3, C2, TP53, OR4C16, INPPL1, MROH8, STAM2, FUT3, ANKMY1, TRIM71, KIAA1217, RBM3, COL12A1, ALS2CL, EPHA6, TIAM1, MRTFA, CEP19, H2BC26, ZNF157, IFI16, KIRREL1, SNAP91, OAT, SLC44A3, ETV3L, SLC22A16, AGBL3, C11orf65, MTSS1, CRH, PSAP, C5orf34, PCSK5, ADCY6, QTMAN, LY75-CD302, EMX2, DNAJB7, ZFYVE28, NYNRIN, POM121L2, MUC2, C17orf78, ZNF383, ZNF609, ZNF846, ARHGAP35, FYB1, MAEL, CAPRIN2, OR52R1, FANCM, LYAR, SLC25A42, STX2, YEATS2, SLC44A5, KRT6A, KATNA1, CCDC158, CDK5RAP3, EIF3G, ZNF142, CTBP2, IL16, RTN3, ATP7B, OR8J3, RFX7, NLGN1, ZNF572, NPAS4, POLG, PRKN, WDFY4, CDK15, UGGT2, GATA3, MRPS14, LRIG1, CLDN10, RANBP17, MCM2, TMPRSS3, ZBTB35, RHBDF1, ZNF273, JRKL, NRXN3, BAIAP2L2, SIRPD, ZIM2, A2ML1, MDN1, KDELR1, RBPMS2, SLC30A8, EEIG1, MYO18B, CEACAM8, SCN1B, PKHD1L1, POU6F2, RIPOR2, ADAMTS17, MYH8, C12orf42, HIP1, ZNF717, CNTN4, TAX1BP1, SMURF2, ZNF880, HSD11B1L, ARID2, INPP1, GUCY1A1, PSEN1, E2F8, ACACA, LDHAL6A, C1orf122, PTPN12, ARHGEF15, ADAMTS12, HSPA12A, PPP2R5B, NEUROG1, HRNR, ADM, ZNF782, KMT2E, CASK, XYLT1, MED14, PHYHIP, PALM3, SHROOM3, TUBB1, CROCC, PDLIM4, ZNF487, LONP1, CCNB3, PLCL1, CNBD1, GHRHR, DOCK10, BRAF, GPS1, MUC6, VPS13D, KLHL8, ANKRD24, PRICKLE1, TLN2, NIN, MUC17, PROX1, BRD8, RIMS1, MGME1, ZNF215, ELFN1, LEPR, TENM1, SPEN, ENTPD4, ZMIZ2, PCDHA2, JPH3, TSEN34, ITPR2, TNFSF8, AEBP1, TRPA1, SNTG1, LMTK3, CACNA1H, CX3CR1, KIR3DL2, ENPP6
